Paper: PMC7941760
Gene lists read by software from the paper's tables and supplementary files (Rummagene). Names were converted to human gene symbols, whatever the organism studied; row order is not kept.

Column: medscimonit-27-e929023.nxml--Gene_symbol
Caption: with degree ≥10 were screened. Their abbreviations, full names, and functions are shown in **Table 3**  Functional roles of 16 hub genes with degree ≥10UBE2THABP2MT1MCFPENO3CYP2C18CCL2FBLN5KMOACMSDPTGS2CLEC1B
Genes (12): UBE2T, MT1M, CFP, CCL2, CYP2C18, KMO, FBLN5, HABP2, ENO3, ACMSD, CLEC1B, PTGS2
